Source: Rummagene, which extracts columns of genes from supplementary tables. Genes are given as human symbols even where the study used another organism, and not in the table's order.

Genes (9): ITGA5, EBF1, TIAM1, PPIA, HPRT1, AJUBA, CD52, SPI1, PAX5
Column: mmc1.docx-0-Gene_Name

Paper: PMC11367411
